Gene lists read by software from the paper's tables and supplementary files (Rummagene). Names were converted to human gene symbols, whatever the organism studied; row order is not kept.

Genes (280): IL1B STARD9 ENG RAI1 NFATC1 ABL2 SP2 CD180 NSD1 ZFP36L2 AKNA MLLT1 IRS2 DNAAF2 MYH9 THBS3 ROCK2 CPTP ZNF296 KIF21B ZNF646 BRCA2 SELENON TBC1D9B TMEM14C CCDC141 MINPP1 ARID4A NFE2L1 ZNF512B ABCA2 AAK1 ARHGEF5 TSHZ1 RSF1 ODF2 NFIC ZYX CREBBP LRRC8A CHD4 KMT2E CHD3 IRAK1 ASH1L SFSWAP SPTAN1 TET2 PRR12 PHF2 WASHC2C SETD1A ECI2 ETV6 CCDC88B CCDC88C INF2 SON BCL9L PALM2AKAP2 RUNX3 NOTCH1 MAP4 ATAD5 YLPM1 NCOA6 SRRM1 TLN1 FXYD5 SYNPO HECTD4 FBRS ZZEF1 NBPF12 NCOR1 SLK BCORL1 PLBD2 ZBTB20 ZNF628 ARHGAP21 KSR1 TRERF1 TTC28 WDR81 BRD4 CASZ1 DIAPH2 HIVEP2 ZFC3H1 CEP126 MED15 PRX PLEC TAOK3 SKI AKAP13 ZNF236 CLIP2 ASAP1 SIPA1L3 SMIM30 ZNF106 SF3A2 PPP1R9B CEP350 BDP1 LARP1 SH3BP1 GSE1 SMG6 UTRN SPECC1L CD1D CNOT3 POM121C EP400 DNAH1 GOLGA2 ELMOD2 LUZP1 ARID1A PACS1 TCF20 FOXK1 PRDM2 WNK1 HUWE1 KLHDC1 TCF7 TRRAP ACTN4 C12orf43 BAZ2A PRRC2B PCNT MIDN SETD1B TGFB1 ZNF142 PHACTR4 HCFC1 L1CAM CAST TASOR2 RBM19 HNRNPUL2 EVI2A SRRM2 ATXN2L RNFT2 BOD1L1 HIVEP3 MRPL58 GPATCH8 BTBD2 PRMT2IP NCOA1 RNF213 GATAD2A KMT2D ZMIZ1 ICE1 AMER1 PHACTR2 FADS2 ZEB1 SLC25A23 NOMO3 KNL1 PRP4K EP300 POLR2A TRAK1 PEAK1 KATNIP KMT2C BCOR TNRC6B APC TNRC6A ERC1 PKD1 NBPF20 PRRC2C CDK12 RARA INTS1 KMT2A ALMS1 ANKS1A RPS6KA2 MYO5A KAT6B KBTBD7 HYLS1 IQCN KTN1 NIN FOXP4 TAF3 CCL3 DYNC1H1 UNG MINK1 CAPN15 AHDC1 FLNA UBN1 RTF1 ZBED1 BCR TPRN PRR14L MRTFB LRP5 CIRSR NSRP1 SYNE2 PHF21A ATG2A WASHC2A TBKBP1 MBD5 LRRK1 ATN1 UBR4 CIZ1 FYCO1 MAST2 AHNAK ZNF335 CHERP HIVEP1 HLA-DQA1 POM121 GAB2 TET3 LRRFIP1 TTYH3 SRCAP AKAP9 SIRPB1 RIN3 LAMA5 PIEZO1 CMIP CIC BICRA MICALL1 PRKCSH RESF1 MACF1 MBD6 ZHX3 CETN3 RAPGEF1 GATM CDK4 NFATC2 TNRC6C CLUH ERLIN1 RNPEPL1 GOLGB1 TTN RMI1 FMNL1 MLXIP LRRC37B ITPR3 WIZ TRIO HIPK2 MAML2 ZNF608 CRTC3 PREX1 CLIP1 NBPF10
Column: mmc2.xlsx-BNHL_vs_HD-Table_S1a_Differentially_Expressed_Gene_DEG_List_-_BNHL_vs_HD
Caption: HD. All other comparisons demonstrated an intermediate number of DEGs (Figures S1G and S1H, **Table S1**)  Table S1. Differentially expressed gene lists, related to Figures 1, 2, S1, and S2

Genes (1191): EPN1 TBX21 TET2 YARS1 DOT1L APOL6 TNNI1 ZSCAN18 NIPBL SLC38A11 ARID3A EHMT1 PRAG1 ARHGAP11A SRCAP ZNF891 IL4R PRDM1 TLCD4 GOLGA2 GIN1 IL2RB FDXR PLEKHA6 RFC1 WASHC2A KNL1 DCTN1 STX1A USP51 GFOD1 PTPRJ ST6GALNAC3 ITGB1 PITX1 LOXL2 PPIAL4F CENPF PRR12 CNTNAP2 SGTB SH3PXD2A NFIX PAQR4 TBX15 APLP2 TCFL5 FLII UBR4 TMEM265 SAMD4B TXLNB STK17A GAB2 TTC28 RAI1 BBS7 H2BC14 TAS1R3 KMT2A LTF ADGRE3 SP2 POU2F2 SSPN B3GNT7 RTL6 JAM3 RNF13 TP73 SPATA7 ITGAX LYPD6B TMEM216 E2F7 ZNF606 GPANK1 POM121 FNDC5 ARHGAP6 KIF1C TRIM45 NCAPD2 MTCL2 HIVEP3 EPHA4 MAP3K8 BEX2 PIGM DQX1 SOX5 TMEM220 BAG3 MAST3 PPFIBP1 FAM169A CLEC12A CERCAM ZNF335 NEK10 MAP1A NPIPA3 IZUMO4 CTAGE9 FHOD1 FCRL4 MYH9 PNPLA6 EXD2 SCN3A AP3D1 HSF2BP SMG6 ZBTB9 HIC2 GATM ERC1 LRRK1 BCAS1 FITM1 BDH2 TCIRG1 POLR1A NAT1 UPF3B CCL22 CMYA5 HNRNPLL TNRC18 HCFC1 MCOLN2 CHD3 SLA PLEKHG1 CALD1 ACTA2 LY75-CD302 ZFHX3 GBP1 TDRD1 GDPD5 SKI PACS1 ITSN2 H1-2 ZFTA GIT1 TTN ENTREP3 PLAG1 KLRB1 DYNC1H1 FAT3 CDK1 TRERF1 EFCAB7 TLR4 NDST1 MINPP1 CDK5R1 CNN3 LIPT1 ORC6 TIFA IL18R1 MGAT3 ZBTB47 NETO2 MFHAS1 IL15 ALMS1 DOCK9 TSPYL5 POLI ASPM TNRC6A RPS16 DPP9 LIN7C SYNE2 PCDHGA3 DEFA1B PLA2G15 EZH2 HCFC1R1 KIAA1549L TRAK1 ZFP30 PIGH CEACAM1 HYOU1 ZKSCAN7 NPEPL1 RAD50 ANKEF1 GPT2 SRRM2 CNBD2 NUP210 SMARCA2 PITPNM2 MICU3 BMP1 H3C7 DLGAP5 UBE2C EPS8 BCDIN3D SF3A2 UBN1 ABCA9 ROR1 FAM110A HEBP1 CAPN15 CASP6 FNDC1 BOD1L1 KLHDC1 SLC24A1 TNRC6B MAST2 HNRNPUL2 HSPG2 HNF1B RFTN1 RAG1 ATAD3A GCLM PIF1 NOTCH1 HIVEP1 PCDHGB2 ANK1 YLPM1 ABR PHLDB2 CHD4 TBC1D9B OMA1 ERBB2 PABPC4 RETREG1 GLCE SPECC1L DLGAP3 H2AC6 MYO5A KCNH8 SCAMP4 IL10RA CBR3 SYNJ2 PHF2 CACNA1D SIPA1L3 ZFAT FRY DERL3 PLCG2 RBM19 HERC2 AKAP9 OPLAH ETV3 TMEM255B RIN3 CORO1B CKAP5 S100A10 DEPDC1 PLXNC1 DHRS4L2 NIPAL4 GINS3 HCST HECTD4 SLC25A23 CBLB SMC1A PRP4K CHERP MAGED4 TMEM86A FAS IL18BP CAMTA2 CENPE TEP1 SLAIN1 ZNF514 ZNF714 KCNMB3 ADAR ICE1 NPRL3 ZNF827 SPRY1 GNAS MLLT1 ESCO1 ABCB1 TACC1 EIF5B MFSD2A CEP104 ZBTB4 AMIGO3 KMT2B ANO10 KMT2D TFEB TAOK3 ZNF865 CRYZ SAC3D1 PCDHGA5 RUNX3 SEMA4C DALRD3 OVCA2 IFITM3 ADGRD1 MACF1 TMEM140 DCUN1D4 PRDM2 ZNF354C PDE4A KLF16 MIDN MVP H2AC20 CHAF1A POMGNT2 ERLIN1 SRGAP2 AMZ1 KIF24 EIF4G1 SSBP4 SAMD9L PREX1 APOD PLPP6 FGFRL1 RAI14 TP53INP1 BCORL1 FMN1 NUDT2 PEAK1 LRRFIP1 TOX2 EEA1 CCL4 BAZ1B INPPL1 HDAC7 LGALS3BP CCDC142 BOP1 TUBE1 SEC22A TAF3 KBTBD7 FAM167A NDRG2 ASB2 LCMT2 PRR14L TPST1 SPRY2 KANK2 SEMA7A RP1L1 CFAP251 ATXN2L CLUH PYCR1 PRX LCK PCDHGA9 RNPEPL1 GSN TNFRSF11A SLC5A5 MYO9B PDK4 CD68 FANCF CIZ1 ZNFX1 ZNF671 INKA2 ACE PARPBP NCOA1 TTYH3 LYRM9 PPP1R3F GPATCH8 ATXN1 MOCS3 CCL3 SERPINF1 IGFBP4 STIL SYN3 NSD1 GINS2 BEX4 ALDH7A1 CCDC24 P2RX7 CARMIL3 DPP4 CDKL1 PLEKHA1 SLC4A5 SEPTIN6 CHEK1 DHX32 EHD3 HMGA1 STEAP3 CBFA2T3 REXO1 CCDC141 NFIA CIC LPIN3 SIGLEC6 BFSP2 HLA-DOB NAPSA WDR81 CCDC40 SLC1A4 PLEKHG2 MTCL1 MYL6B DGKG RNASE6 MAP3K6 EPS8L1 TAF9B CLEC4A CHMP4C KLK1 UTRN PEA15 ZNF628 CASZ1 FOXK1 SEPTIN8 SH3YL1 LRP5 GOLGB1 SH3BP1 ZIK1 PDZRN4 IMPACT DRAM2 CD70 DLGAP1 EIF4E3 BEST1 LGR4 TCF20 PIK3R2 CELSR3 CD40LG WASF2 ACIN1 CIDEB ZNF284 NFATC1 PKHD1L1 PPP6R1 H3C3 USP36 SPATS2L LRP10 ITGB3BP EIF3A RPS29 ZNF415 NT5C3A CD93 AAK1 ZYX PCGF2 HOXA5 PABPC3 LRRC49 SFXN3 PTMS SDR42E1 MT1F DUSP15 USP27X FLNB MED30 TESPA1 CLIP1 RTN1 PRRC2C UHRF1 ARHGAP31 TNFRSF13B FAM227B CRTC3 IGSF22 AHDC1 LILRA5 TLCD4-RWDD3 ARMCX5 FCER1A SYDE2 FAM228B CCNA2 NPIPA2 NFIC CDKN3 NCAPG SCAF11 FASN PLEKHM2 GAS7 PLPP5 MAP7D1 TYMP DST WNK1 SLC45A4 KIF21B MLXIP TRIP13 DMD SCD ENC1 TPX2 PCLAF SFMBT2 PAQR3 ERICH3 TMEM128 SIGLEC10 FLOT1 AGAP1 WDR5B SDF2 JCHAIN ARHGEF10 CMTM3 ARID1A CLN8 NAALADL1 C1QA GNAO1 CLTRN SPATA13 BCL9 ZNF106 AKNA DNASE1L3 ZMIZ1 PTPN12 DGKH GSE1 SETD9 NCAPH CEP250 ZNF215 ZNF831 HYLS1 RAVER2 IQGAP2 ORAI2 ECI2 PRMT2IP USP53 BCR TOP2A ADGRL1 PTGS2 SH3KBP1 SLCO4A1 PARM1 CDC25A PLXNB2 CNOT3 NFE2L1 PRR5L DNAH8 RHPN2 ZFP36L2 ZNF92 HEXIM1 NPHP1 ZWINT PHF19 KRT18 RPS6KL1 ADCY9 DNMBP ADGRF3 SMC4 CAST SUPT6H FZD3 SAYSD1 BRCA1 SETBP1 POU3F3 CPTP FBRS ARHGEF5 KNDC1 CYP2U1 ZNF727 SCAF1 PRKX PECR AMY2B HOXC4 FHOD3 KMT5A TRABD2A DTX1 CDK11B GATAD2A MED31 ASTN2 SCAMP5 FAM186B RPS6KA2 ZDHHC23 TXNIP REC8 PIGR SPAG5 VAMP1 WIZ ABCD1 SNCB TRIM68 BAHCC1 ZNF230 CCDC88A ZNF236 LRP8 BRD4 PLPP3 IQSEC1 TUFT1 PCDHGB7 CCDC88B SH2D1A FBRSL1 H2AJ GRAMD1A CREBBP PCED1B CENPV TAF15 RAB19 GRAPL KLRC3 CD84 TBL1X PCDHGA6 CLIP2 NRP2 CABLES2 SFR1 PLEC TSPAN13 SIPA1 ZFC3H1 SAXO2 MBD5 TSPOAP1 BCL6 FGF9 BICRA PCNX3 ACTN4 ZMAT1 HGSNAT GPR160 HSPB1 TMEM238 CMIP NCOA6 GCC2 CEP152 SREBF1 FMNL1 CELSR2 TASOR2 MYO5C CHST15 ZNF578 USP42 THEMIS2 PIEZO1 NCKAP5L SNTG2 FADS1 AKAP13 SEC16A CLSTN1 MROH1 CNTNAP3 TESK1 GCOM1 APC BIRC5 SH3BP5 SETD1B HSF1 ZFP28 CHST2 WASHC2C CR1 GRPEL2 CCT6B SMARCA4 MRPL46 KIF18B MAN2B1 SYK TKTL2 FOXP4 TLN2 ANKS1B KIF2C TRRAP ZMYND8 FOXC1 BBS2 CRACR2B GRIK3 TLR9 FRMD3 NBPF10 HCK NIN CUX1 SRRM1 AMH SPI1 KIF23 OSGEPL1 MT2A BCOR ZNF646 PCDHGA10 GGT1 CHAC2 POLR2A COL19A1 TRIQK MAPK12 PHACTR2 ITPRIPL2 SCOC BBIP1 SLCO5A1 PHF21A KAZN CD200 MAP7D3 ZZEF1 BICD1 ACVR2A TRIP10 TRANK1 OR2T3 KATNIP ATRX UBASH3B THEMIS RNF227 RTF1 MEGF8 GEN1 ZC3H4 EPB41L4A GRID2IP GBP2 CALHM6 UPF2 NLRC5 CDCA5 IKBIP SYT11 FAM194C PTGER2 PKD1 DRC8 HOXB3 ACY3 NCOR1 SLC6A8 DORIP1 MBD6 RANBP2 HPF1 ASAP1 PITPNM1 PYHIN1 NANS NCOR2 AIRIM TCOF1 DCBLD2 SART1 SDHAF3 RGS7 SATB1 PAX5 ENPP5 PCM1 CDC14A EP300 LRATD2 LUZP1 MXD3 C3orf62 RESF1 KMT2C RAPGEF1 CC2D1A BMP7 PTTG1 MID2 TBC1D2 USP49 DNMT1 TROAP IL6R ZNF20 DOCK6 IGF2BP3 CYP2R1 KDM5C NBPF3 S1PR1 MATK CLIC2 ETFRF1 PPIAL4E NBPF19 BICDL1 TCHP AKAP6 FAM220A ZNF414 XAF1 TGFB1 CCNF MICALL1 KCNG1 TSHZ1 METTL18 HVCN1 TMEM38B INTS1 ARL4D SLC37A4 EHHADH H3C8 SPTAN1 SLC15A4 MYBPC2 BTLA CLSPN CD7 HIVEP2 CLCF1 ASAP3 PDE4D LMNB2 CARNS1 ZKSCAN4 AP1S2 RASGRF1 TTF2 CHST6 LRRC4 PPFIBP2 TRIM69 JADE3 ZCCHC10 PTCD1 SH2D3A INPP4B PELO ACP6 BAZ2A ANK2 LARP1 TP53I11 FBXL18 ACSS2 UBC MGAT4A ETV5 ARID5B ITPR2 PRRC2B TBKBP1 MEF2D VRK1 ZNF142 HYCC1 SETD1A TMEM273 CCDC121 CHRM4 AJM1 STAC3 CADM1 TET3 INPP5D CARD11 BNIP3 PLA2G4A ENPP1 CDYL2 CCDC124 RADX ARHGAP21 PPP1R9B CASTOR2 SSH1 NHLRC1 CD96 PDP1 ARL4A TMEM131 CXCR3 NINL L1CAM TLN1 GOLT1B CYRIA DNAJC1 TAGLN TRIM73 PCDHGC4 FBN1 ARL6 FOXM1 GCA DUSP4 TUBD1 TCTN1 H2AC14 PCDHGC3 ODF2 PAIP2B MYO1C HOXB4 LETM2 TMEM256 NT5E ANXA2R GABARAPL1 CNIH4 ZEB2 ROCK2 THAP5 IRF6 PCDHB14 HAS3 ZRSR2 LAMA5 CFP MAST4 NT5DC2 COL9A2 PRRT3 PCNT ATP2A3 CCDC126 YAE1 ZNF471 ZBED8L TSPYL4 ZNF404 SNPH ARID4B TBCEL KCNJ11 QPCTL GRN ABTB2 THRB ZNF99 VIM WDFY4 BORCS5 CBX4 CCR2 KIFC1 GPC4 ECE1 LIMK1 TUBB3 C12orf43 LDLRAD2 ARHGEF12 TMEM38A ASXL2 HUWE1 GOLGA3 DNASE1 TLR3 CDT1 NPL BHLHE40 ARHGAP22 ABHD10 KHDRBS2 NFATC2 ATN1 CABIN1 SMPD3 MINK1 LMTK2 CKMT1A ZNF608 DIP2C COCH FASTKD3 CDK18 CYP1B1 IFT70A CHTF8 FBXO10 ADCY3 IL23A LYPLAL1 SFSWAP OPTN ZNF563 NACC1 ATL1 ATRNL1 CTSF MAP4 FLNA RBM11 SMC2 HOMER1 WNT2B BMP8A SYT17 BDP1 RPL39 DPH5 DHFR CCNB2 IL1B METRNL AHNAK CEP170 PPP2R2B BEX5 RUBCN TRIM14 CEP350 ATP2A1 NBEAL2 GNAZ ZNF605 ESF1 HDLBP PPM1E FHDC1 TRAPPC2B CDK12 AGTRAP PTPN7 SLC25A53 NOCT ZFPM1 FAM50B ATP1A3 BCAR3 NCR3LG1 SEC61A2 TRPC1 HIP1 DNAH1 MRPL50 ASXL1 ICAM2 EP400 PDE3B SLC7A5 PAWR DLG4 PORCN DOCK10 BSPRY MYPOP GTF2IRD1 ADAM15 ZNF10 AFF2 SYNPO SNTA1 NFAT5 EID2 KAT6B FBXO2 CPEB4 TOP1 TC2N POM121C ZSWIM9 HSPA13 COL9A3 BRCA2 ZNF772 PTPRM ZBTB32 SPEN TESK2 TAS2R30 ZNF296 PLOD1 SELL FOXRED2 CDCA2 ETV6 H3C2 HTT DSEL SLX4 GAMT KRCC1 MTUS1 DBR1 TEX9 PHEX PPP1R16B NETO1 PPA2 SULT1A4 ADAP2 NOLC1 IQGAP3 STK3 RNFT2 IDUA RNF213 TLE3 E2F1 SOX4 SORBS3 PNPLA7 KCNC3 GPRIN1 ORC1 BCL9L ECHDC2 ZNF572 GNL3L CYFIP2 ESPL1 ZNF385A OAS3 CEP70 PPAN-P2RY11 MCM4 KCNA3 SPATA6 CEMIP2 TMEM107 SLC45A3 PNMA1 ZFHX2 ATG2A KTN1 STOM
Column: mmc2.xlsx-BNHL-HCV_vs_HD-Table_S1b_Differentially_Expressed_Gene_DEG_List_-_BNHL_HCV_vs_HD
Caption: HD. All other comparisons demonstrated an intermediate number of DEGs (Figures S1G and S1H, **Table S1**)  Table S1. Differentially expressed gene lists, related to Figures 1, 2, S1, and S2

Genes (297): ROCK2 H2BC12L CD2 PPAN-P2RY11 GRIK3 LRIG3 GPATCH8 ATN1 PPP1R9B OR4F3 MLC1 WNK1 IL1B SULT1A4 SCAF1 THEMIS PRR12 RGS18 XAF1 MSH4 LRP5 SGK1 PPP1R18 PPBP PRTFDC1 ACTN4 PRKCQ GNAQ MBD6 BCORL1 SEMA3C ATP1B1 TLN1 ITK F13A1 ARHGAP10 CD3E SELENON PPDPF TYROBP ABCC3 CCDC116 FAM174B MYBL1 OAS3 H2AB1 LUZP1 SNCB RDH10 PTGS2 WASHC2A MTX3 MX1 TTC28 PDE3B ANXA1 PRSS23 LILRA3 PRAG1 DLGAP1 ZNF608 TLR9 AHDC1 TGFBR3 SPARC ARL5B TRANK1 CCL3 PLAUR LRRC32 ULBP2 S100A8 ZNF646 GZMB APOL6 HIVEP3 SF3A2 ATF3 ZNF865 NPIPB3 FCER1A FCRL6 CXCR3 RTN1 MAPK10 VEGFA FOXP4 G0S2 CFD EIF4E3 EPSTI1 CEP19 ADAR BRCA2 LARP1 SNCA CD3D HCFC1 EIF4G1 SPATS2L SCARA5 IFI44 FNDC5 ZC3H4 ITGA6 WDR87 ZSWIM4 NFATC2 FXYD5 IER3 TLR4 CD96 CLEC1B FRMD3 TRAT1 ELOVL7 PSRC1 TREML1 SMAD7 CFP CPVL TSPAN2 BCL9L PRR14L IL7R CIZ1 MYPOP SPOCK1 SH2D1B KRT5 NPIPA7 RELL1 PSTPIP2 RNF213 SAMD8 CNOT3 KCNJ10 FOXC1 KALRN CD8A YLPM1 CCL4 EHHADH CCDC73 CDK11B SOX9 IFITM1 GZMH F2R GAS2L3 PEAK1 ZNF296 DTHD1 RASL10A CLU IGFBP4 GINS2 ADAM9 MAP3K7CL SLFN14 MAGI3 SRGAP2 AKAP13 NOTCH1 NLRP3 FAM156B LGALS3BP MFAP3L SETD9 SLC45A4 NKG7 FAM81B AFAP1 LPAR6 SAMD3 STOM CACNG3 CTAGE9 GNLY MYLK SLC8A1 TNRC6A HNMT CD109 KMT2D TTN POU5F1 CD226 CBFA2T3 PDE5A ARID1A FCGR3A STING1 DPP4 CHERP CELSR2 CCL5 SLC24A3 ITGB3 ADGRG1 BICRA B3GALT2 ASAH2 CD3G CAVIN2 P2RX7 TNRC6B RNPEPL1 BMP8A CPED1 BCOR EPS8 HAVCR2 CMIP SETD1B NEFL CABLES2 GPANK1 SAMD9L TCF20 PRF1 IL1RN ID2 SLA2 ITGB5 BTBD2 ADAP2 MAML2 CENPV CACNA2D3 TSHZ1 MAP7D3 ZSWIM9 JADE3 FGFBP2 ENG THBS1 ABL1 SYNPO ZMIZ1 IGLL1 ZNF106 MX2 PLXNA4 LOC730098 SRGN TBKBP1 ANKS1B CXCL8 CAST KLRB1 SCAF11 TAF15 TARP PPIAL4D C1QA ITGA2B F8A2 FCAR SAMD9 GP1BA S100A4 SLC40A1 ST6GALNAC5 SIGLEC6 RIN3 SPECC1L SIPA1L3 RAB6B CEP350 IL17RC TUBB1 KLRD1 PACS1 UPP1 HOXB3 ODF2 SPTAN1 CLIC2 GZMK PRKAR2B TAF3 BMP6 KMT2A HNRNPUL2 CD7 CCL3L1 PYGL IFI44L PML CLSTN1 ZNF628 PF4 IL32 FCER1G HOXC5 NUCB2
Column: mmc2.xlsx-HCV_vs_HD-Table_S1c_Differentially_Expressed_Gene_DEG_List_-_HCV_vs_HD
Caption: HD. All other comparisons demonstrated an intermediate number of DEGs (Figures S1G and S1H, **Table S1**)  Table S1. Differentially expressed gene lists, related to Figures 1, 2, S1, and S2

Genes (117): IL32 HS6ST2 PPBP SH3PXD2B AOC2 ZSWIM3 TPSB2 F13A1 IFIT1 BFSP2 ZG16 TIAM2 GRIK3 SPOCK1 PPIAL4F MINPP1 SGK1 ANKS1B IFI44L CD3E PPM1L PER1 FNDC1 GPRIN3 RGS18 SYTL2 PYDC2 OAS1 KLF5 RGPD4 ARMCX6 FCRL6 STARD9 NPIPB3 SAGE1 PLA2G2F SMURF1 EXT1 CXXC4 DEFA1B IFIT3 CD200R1 RSAD2 SIT1 FRMD5 SCARA5 PRSS23 ATF3 ERBB3 SLFN14 FABP3 NEFL IGLL1 CD7 CD2 TGFBR3 GZMK TNS4 NPIPA7 KALRN CD226 ZFY IQCN ARRDC2 ELOVL7 LMNA IFI44 NPIPA2 IL7R IER3 RBFOX2 SMAD7 RTP4 STAT1 DUSP16 NMNAT2 SYNE2 SLC7A5 SLC44A5 OR4F3 GNLY FAM50B DUSP8 H2AB1 USP18 AHR CD180 CAVIN2 SPARC VEGFA RMI1 MEIS1 ADGRG1 KLF10 APOC1 CTAGE9 THBS1 NKG7 FAM156B CD109 H2AX MAP3K7CL CCR6 CLU MYLK NFKBID MLC1 CCL5 DDIT4 ASAH2 CD8A OAS2 ID2 PF4 KLRB1 SH2D1B RPS4Y1
Column: mmc2.xlsx-BNHL_vs_HCV-Table_S1d_Differentially_Expressed_Gene_DEG_List_-_BNHL_vs_HCV
Caption: HD. All other comparisons demonstrated an intermediate number of DEGs (Figures S1G and S1H, **Table S1**)  Table S1. Differentially expressed gene lists, related to Figures 1, 2, S1, and S2

Genes (551): VAMP1 ANLN KIF2C CHAF1A ZNF608 TNNT3 SERPINF1 HSF2BP PLIN1 SLC38A11 ERN1 GINS3 EZH2 KIF9 BBS1 CDKN3 CHL1 NPIPB3 UBASH3B SMPDL3A CORO1B CHMP4C PLCB1 ASAH2 ABCA9 ARL6 TSPOAP1 FHOD3 ITPRIPL1 AFF2 CCDC121 HOXA5 HOMEZ TMEM238 ZNF606 ADGRG1 LAMC3 PPIAL4E IGLL1 TLCD1 PLPP3 MAPK12 KNL1 BTBD19 DTL RAB19 APLP2 PFKFB3 CAVIN2 DBNDD2 CHEK1 KIF18B AMH LTBP1 TUBA1C MYL6B GP1BA NBPF3 TMEM186 LETM2 NANS NFIL3 AMIGO3 HMMR KCNG1 FZD3 ORC1 LRRK1 HNMT RTL8A TCEAL4 CKMT1A CHTF8 KCNC3 MLC1 IQCN PLAG1 DMD TOP2A CCL22 DDX11 AXIN2 PIGM RNASE6 ICAM2 TMEM38A ZBED8L ARHGEF10 PLEKHG4 CPEB4 LYRM9 ENPP1 PCDHGA5 USP51 ORC6 ZNF285 PF4 E2F1 GAL3ST1 H2AC14 LPIN3 GEN1 OR4F3 UHRF1 DLG4 VASN ZDHHC19 PCDHGA10 MAP3K6 TROAP EGF FANCF ZSCAN18 MT2A ZNF620 VDR MAFK LDLRAD2 TOX2 FAM167A PRDM2 METTL18 NPHP1 CLSPN ABTB2 ERMN ZNF385A GSN ZNF10 HMCN1 KCNA6 SYT17 DOK2 BNIP3 ACSS2 ELOVL7 RBFOX2 CDHR3 H3C8 ACP3 MAPK10 NINJ1 IL2RB DUSP10 ZWINT PIGH NRROS ACY3 TLR8 ZMAT3 H3C3 KRT5 CDC20 DUSP4 THRB KMT5A STK3 SYT11 F13A1 RGS7 OSGEPL1 GATM FBLN2 MAGED4 PYHIN1 CRYM PPIAL4G FADS2 SALL2 FASN FBN1 IGF2BP3 COL9A2 SEC31B AOC2 H2BC12L TUBB1 CST7 NINL MRC1 CBLB H3C7 ZFY MTHFD1L MCM10 AAK1 LGALS1 PTPN12 IL10RA RPS6KL1 SPARC TRIB1 DIP2C BORCS5 SYNE2 PLK4 UBE2C NCAPH ATL1 TSPYL5 PLXNB2 MAP3K7CL ENC1 DGKG TTN TKTL2 FOXM1 DUSP5 SOX9 PILRB CD70 MCF2L SSBP4 NIPAL4 CLU STAC3 MAPK8IP3 LIMK1 GPC4 PTPRM AKAP6 SLC9A5 THEMIS2 TUBB3 LCMT2 CFAP251 SMIM3 SLC1A4 IER3 KRT18 RNF227 TTC28 ZNF2 NUTM2E CLIP1 FRY H1-1 MYO9B ADCY3 PRSS23 RGS10 CHST15 TAF9B KAZN USP27X ADAM15 B4GALT2 PTTG1 ZNF284 HIVEP3 MYBPC2 MORC4 GPT2 NCAPG HIVEP1 KIF14 MYO1C GPR160 SELP HVCN1 SLC7A5 DONSON FOXRED2 MINPP1 TJP2 BIRC5 LRATD2 CMYA5 TRAF1 TRPC1 XKRX SEC61A2 DGKH PRDM16 DST PRKCA TYROBP SRGN SULT1A4 BPHL TPST1 FMN1 MYBL1 CEMIP2 IL4R SYCP2L TYMS SCD CALHM1 PHF19 H2BC14 SYN3 KIFC1 C1orf56 MCF2 FLT3 SDHAF3 LRRC32 CD226 SLC2A13 PRMT2IP ZNF671 FOXC1 MELK LRRC49 PDZRN4 LYPLAL1 CEBPA BAG3 CDT1 PDGFD PHLDB2 ZDHHC14 USP49 IFT70A H3C12 CDCA7 FAT3 PRAME NPIPA2 TK2 ERICH3 IL15 SAXO2 TG GNB3 GBP2 BEX2 PPBP PPIAL4D ZNF853 NOCT PLEKHA6 CCNB2 HTR3A MPL CCL5 SLC45A3 ADGRL1 MYLK ULBP2 XK WNT2B NCR3LG1 GFOD1 PCLAF NDC80 FBXO41 ZNF471 ASPM PIGR METRNL CCDC126 TRIM73 ECHDC2 DHRS3 ST6GALNAC4 RRM2 ATF3 KPNA2 CTSF ESPL1 ABHD10 CD68 RAD54L CDYL2 DEPDC1 ZKSCAN4 S1PR1 JAM3 TIPE2 FNDC1 DNAH8 SOX5 ABCB4 TDRD1 SYTL2 COL19A1 SPDYE5 CDK5R1 ARHGAP21 KLRC3 RETREG1 MFSD2A SPAG5 ATRNL1 SMPD3 ADAM9 TUBB2A BACH1 TRIQK PDE4A BSPRY MYBL2 DCAF12 SAT1 HS3ST1 TBC1D16 CARMIL3 SH2D3A HOOK1 H3C2 BMP7 ANKRD13B CDC25A PITX1 CDK1 SLCO4A1 GGT1 LGR4 AIRIM PHACTR2 RADX FDXR RDH10 ZNF563 TMEM88 IL10 SELL IGSF22 FAM156B NPIPA7 ADCY9 SPRY1 MAP1A PSTPIP2 ZNF331 ZNF514 CNTNAP3 CCNA2 KIF23 FCER2 ZNF233 TP53I3 MCAM DIPK1B ZNF677 IRF6 FBXL18 ZBTB32 DUSP2 CYP2U1 EBI3 NETO1 PPIAL4F LRP8 CENPF SYDE2 STIL MTHFD2 TMEM220 TESC FXYD7 C1QTNF6 GAS7 KCNA3 OPLAH RPS4Y1 CYRIA TNNI1 ARHGAP22 CKB APBB1 TFPI ZNF780A PLPP5 COL9A3 WSB1 ROR1 PTMS HJURP MTUS1 ZNF215 MED31 TPX2 RHPN2 H2AX PRKAR2B NDRG2 CD200 PRDM1 SLC7A7 NETO2 CUX1 PAIP2B SPRY2 EIF1AY DTX1 NLGN4Y NBEAL2 CMTM3 ID2 SPATA13 FBXL6 ZBTB16 FAS SPC24 ITGA2B CNN3 ETV5 NFKBID KIAA1958 ZNF415 MYO5C CENPE ZNF891 SLC17A9 ALDH7A1 HIC2 KLHL17 FAM50B IZUMO4 CYP2J2 TSPAN13 PCDHGB2 HCST ABLIM3 RAG1 PCGF2 DHX32 FAM169A CLIP2 SLC1A1 PTPRJ MATN1 BCL2L11 ADGRD1 PCDHB14 DEFA1B KIAA1549L ZNF578 LDLR HIP1 ABCB1 USP53 PPFIBP1 ZNF418 ZNF354C ITGAX SIK1 HEXIM1 TRERF1 MXD3 SNAI3 CHD3 NLRC5 RFLNB SLFN14 TP73 CCDC88A GNAQ
Column: mmc2.xlsx-BNHL-HCV_vs_HCV-Table_S1e_Differentially_Expressed_Gene_DEG_List_-_BNHL_HCV_vs_HCV
Caption: HD. All other comparisons demonstrated an intermediate number of DEGs (Figures S1G and S1H, **Table S1**)  Table S1. Differentially expressed gene lists, related to Figures 1, 2, S1, and S2

Genes (249): ZMAT1 MFSD2A RGS7 TANC2 RAD21L1 FAS ZDHHC11 GRAMD2B FHOD3 CHST15 ZDHHC23 PYHIN1 PORCN PDE4D FMN1 LRATD2 GABARAPL1 ZNF608 FOXM1 ZNF284 ZDHHC14 ZBTB16 STIL KRT18 GFOD1 SOX9 KCNH8 H3C8 PDZRN4 ECHDC2 PPP1R3F TNNI1 SAGE1 IRF6 MAGED4 IL4R PDK4 PPM1E CBLB UBE2C KIF18A LMO1 SLC5A2 TPST1 FCER1A NETO2 SOX5 NDRG2 ZBTB32 KCNG1 APLP2 AP3M2 BEST1 STK3 TBX21 CYP2R1 OAS1 NIPAL4 DIP2C PNMA1 GPT2 CXXC4 CLSTN2 MAEL CARMIL3 TC2N MCF2L PARP9 IZUMO4 SPATA13 ZG16 CACNA1D CYP2U1 RRM2 ARHGAP22 PPIAL4D DSEL MATK FRMD5 PLPP3 CHMP4C KIAA1549L PYDC2 SEMA7A TP53INP1 CMTM4 PLIN1 UBE2T CCNA2 IL15 ERICH3 SYNE4 RCAN2 WDR87 ST6GALNAC4 TICAM2 KLRC3 TDRD1 CDK2AP2 H3C7 HS6ST2 BCAR3 ANKS1B GCOM1 CDK1 ITGB1 PLXNA2 BSPRY TMEM255B JAM3 MT2A NOL4L BBS1 LCMT2 CDC20 NME1 SPAG5 NCAPG ST6GALNAC5 MAPK10 FADS2 LMNB1 TOP2A EZH2 TRIM6 GRM2 PPFIBP1 PTPRJ IGSF22 KCNA3 NANS EPPK1 AGAP1 CORO1B TAF9B FXYD7 BMP7 BOC EPHA4 LIMK1 HOMER3 CAPN13 BIRC5 CCDC88A SNTG2 CR1 UBASH3B FCRL3 ZNRF3 PCED1B SATB1 TICRR LGALS3BP ANKUB1 ASPM KIFC1 HNF1B SYT17 LPIN3 PLEK PLA2G2F PHLDB2 SERPINF1 CDKN3 NMNAT2 ADCY3 GINS2 ABI3 COL9A3 PPIAL4E FGR GBP2 CHAD ACSS2 HMGA1 PTPRM MCOLN2 IL6R KNL1 PTPN12 THRB FAT3 CCL22 COL19A1 STAC3 HOXB7 MYL6B TESK2 CKMT1A MTHFD2 HOXC4 PSPH GRIK3 GNB3 GRHPR TRAF3IP2 LRRK1 BAIAP3 ARHGAP6 IGF1R SFXN3 SMAD3 BPNT1 SLC1A5 TRPC1 DPP4 SLA AKAP6 GSDMA FZD3 CD84 H2AC14 SYN3 MAP3K6 CDCA7 BHLHE40 TRIM45 PIGR PDE3B GINS3 ERBB3 PROKR1 GBP1 STAT1 HMMR USP53 PHACTR2 TPSB2 LYRM9 CTAGE9 SCT CYYR1 DTX1 RADX PCLAF NBEAL2 CTSF SLC7A7 TYMS HIVEP3 H3C2 CYTL1 ANXA2R BFSP2 APOD BEX2 CPEB4 H2AB1 MTUS1
Column: mmc2.xlsx-BNHL-HCV_vs_BNHL-Table_S1f_Differentially_Expressed_Gene_DEG_List_-_BNHL_HCV_vs_BNHL
Caption: HD. All other comparisons demonstrated an intermediate number of DEGs (Figures S1G and S1H, **Table S1**)  Table S1. Differentially expressed gene lists, related to Figures 1, 2, S1, and S2

Paper: PMC9813790
